Paper: PMC11002788
Source: Rummagene, which extracts columns of genes from supplementary tables. Genes are given as human symbols even where the study used another organism, and not in the table's order.

Column: jir-17-2063.nxml-Table_2-Gene
Genes (5): MCEMP1 STOM CD177 MMP8 MS4A4A
